Paper: PMC7071252
Source: Rummagene, which extracts columns of genes from supplementary tables. Genes are given as human symbols even where the study used another organism, and not in the table's order.

Column: nutrients-12-00322.nxml--Sucrose; nutrients-12-00322.nxml--Aspartame; nutrients-12-00322.nxml--Stevia
Caption: or Stevia (0.00020 to 0.00360 g) was added to 100 mL of Evian® water (**Table 1**)  Concentrations of sucrose, aspartame, and Stevia solutions used to evaluate subjects’ taste detection thresholdsC1C2C3C4C5C6
Genes (5): C2 C3 C4A C5 C6
